Source: Rummagene, which extracts columns of genes from supplementary tables. Genes are given as human symbols even where the study used another organism, and not in the table's order.

Genes (7): GAPDH, HNRNPH1, TH, PNMT, STAR, CYP17A1, RPS5
Column: JVIM-38-2415-s001.docx-0-Target_gene

Paper: PMC11423489
